Paper: PMC5143392
Gene lists read by software from the paper's tables and supplementary files (Rummagene). Names were converted to human gene symbols, whatever the organism studied; row order is not kept.

Column: cddis2016164a.nxml--Gene
Caption: iQ5 (Bio-Rad, Hercules, CA, USA). The primers used in this study are detailed in **Table 1**  Sequences of primers used in real-time PCRGrp78/BipATF4CHOPGAPDHCollagen ICollagen IIIFibronectinS100a8S100a9CCL2CXCL1GRP94GADD34Xbp1TNF-αIL-6IL-10IL-4
Genes (10): HSP90B1, GAPDH, CCL2, ATF4, CXCL1, DDIT3, PPP1R15A, IL4, IL6, IL10
